Source: Rummagene, which extracts columns of genes from supplementary tables. Genes are given as human symbols even where the study used another organism, and not in the table's order.

Genes (6): TIAM1, MTA1, VEGFA, EGFR, GAPDH, MMP9
Column: mmr-20-04-3317.nxml--Gene_symbol
Caption: gene. The sequences of the primers used in the present study are listed in **Table II**  Reverse transcription-quantitative PCR primersEGFRE-cadherinMMP9VEGFVimentinMTA1TIAM1GAPDH

Paper: PMC6755195
